Paper: PMC9057149
Source: Rummagene, which extracts columns of genes from supplementary tables. Genes are given as human symbols even where the study used another organism, and not in the table's order.

Column: RA-010-D0RA05474G.nxml--Carbon_atom; RA-010-D0RA05474G.nxml--CSA_parameters_of_dexamethasone
Caption: substitution, and its restricted rotation is controlled by intramolecular forces, not by crystal packing forces.4**3**  Spin–lattice relaxation time and molecular correlation time at various carbon nuclei sites of dexamethasoneC21C3C5C1C2C4C9C17C16C22C13C10C14C12C11C8C15C7C6C19C18C20
Genes (12): BBS9 C12orf57 C2 C3 C4A C5 C6 C7 C9 PLAC8 SUPT20H TBL1XR1
